Paper: PMC9616830 (part 2 of 10)
Source: Rummagene, which extracts columns of genes from supplementary tables. Genes are given as human symbols even where the study used another organism, and not in the table's order.

Column: 42003_2022_4093_MOESM3_ESM.csv--Zhang2019_Brush_cell_Tuft_cell; 42003_2022_4093_MOESM3_ESM.csv--Zhang2019_Neuroendocrine_cell
Caption: efforts, we performed DE analysis on the eight public scRNA-seq datasets presented in Table **1**  Supplementary Data 1
Genes (77): ACADSB ACSL4 ADA ADAM10 AEN AFAP1 AHCY ALPL ANXA1 ANXA4 ASCL1 ASCL2 ATP11C AZGP1 CCNJ CPE CRYM DIP2B FAM117B FBRSL1 FGF1 FMNL2 FOXK2 FRAT2 GRAMD1A GYS2 HDAC2 HES6 HOMER3 HOXA1 HSPD1 ID2 IL1B IL23A INPP5B IRAG2 KCNN3 KDM6B KYNU LFNG MAFF MLLT11 MYC NAV1 NDC1 NFATC3 NIFK NIP7 NKX3-1 NONO NOS2 NREP ODC1 PDXP POU2AF3 POU2F3 PPP1R14B PRDM1 RAPGEF5 RASSF6 RCOR1 RFFL RNF183 RTCB SH3BP4 SKAP2 SLC16A1 SORL1 SOX4 SPTSSB TMEM185B TOMM20 TSN TUBB2B TUBB3 XPO5 YBX1

Column: 42003_2022_4093_MOESM3_ESM.csv--Zhang2019_Ionocyte_cell
Caption: efforts, we performed DE analysis on the eight public scRNA-seq datasets presented in Table **1**  Supplementary Data 1
Genes (290): ACADS ACP1 ACSL1 ACVR1 ADM AGPAT2 AIFM1 AKAP7 AKIP1 AKIRIN1 AKR1B1 AMACR ANGEL2 ANK2 ANKRD6 ANKRD9 APLP2 APP ARL4A ARL6IP5 ASCL3 ATL2 ATP11A ATP1A1 ATP6V0A4 ATP6V0B ATP6V0C ATP6V0D2 ATP6V1A ATP6V1B1 ATP6V1C2 ATP6V1F ATP6V1G3 ATP7A AXIN1 BCL2 BCOR BCR BFAR BIK BLTP3B BMF BPIFA2 BRPF1 BSND C11orf68 C1D C9orf152 CA12 CALML3 CAMK2B CBR3 CCDC107 CCDC85C CCNJL CD164 CD9 CDA CDKN1B CELF2 CEP20 CFTR CGNL1 CHST15 CLCN3 CLCNKA CLCNKB CLGN CNN3 CORO7 COX5B COX6B2 COX7B COXFA4 CSPG5 CYP51A1 DARS1 DDAH2 DHRS7 DMRT2 DOCK11 DOCK4 DOCK6 DUSP6 EFHD1 EIF2AK3 EIF4E2 EPCAM ETS1 FAM114A1 FAM120AOS FAM174B FAM43A FAM89B FASTKD2 FBXO32 FOXI1 FOXP1 FRYL FXYD2 FXYD6 FXYD6-FXYD2 GABARAPL1 GADD45G GNA11 GOLM1 GPD1L GPR160 GPRC5B GRPEL2 GYG1 H1-0 H3-3B HDAC4 HEPACAM2 HILPDA HPCAL1 ID3 ID4 IGF1 IGFBP5 IMPA2 INO80 INPPL1 IQGAP2 IRF2BPL ITPKB ITPR2 ITPRID2 JADE1 JAM3 KCNH1 KCNMA1 KHDRBS3 KIDINS220 KLC1 KLHL23 KRT18 KRT7 KRT8 KRT80 LBH LEF1 LGR4 LIMA1 LRRC42 LTBP2 MAF MAN2A1 MAOA MEF2D MEGF9 METTL13 MGAT5 MIEF1 MIMS2 MPC1 MRFAP1L1 MRPL34 MRPS26 MTHFD1L MYO6 NCALD NCKAP5 NDST1 NEDD4L NEURL1 NGFR NRIP3 NT5C NT5DC3 NUDT16L1 OSBPL1A PALM2AKAP2 PCBP4 PDE1C PDK3 PHB1 PHF23 PHOSPHO2-KLHL23 PI4KB PKIB PLCB4 PLCG2 PLEKHF2 PLEKHG3 PLXDC2 POSTN PPARGC1A PPP1R12B PPP1R18 PPP2CA PPP2R3A PRDM4 PRKAG2 PRPF38A PSD3 PSEN2 PTAFR PTGFRN PTK2 PXDN PYGB PYGO2 QSOX1 RAB37 RAD51C RALA RARRES2 RBMXL1 RCAN2 RECQL REPIN1 RERG RET RFK RGMA RNF34 RPS6KC1 RRM2B SAV1 SC5D SCARB2 SCG2 SCNN1B SDC2 SEC11C SEC23B SEMA3C SH3GLB1 SHISA2 SIRT2 SLC12A2 SLC14A1 SLC25A23 SLC29A1 SLC2A12 SLC35F3 SLC9A7 SMAP1 SMARCB1 SMOC1 SNTB1 SP110 ST14 STAC2 STAP1 SUCLG1 SULT1C2 SVIL SYT7 TBC1D1 TBC1D14 TBC1D2B TBC1D4 TBC1D9 TFCP2L1 TFG TFPI TGFB3 TGFBR2 THBS1 TMEM160 TMEM51 TMEM61 TMPRSS11E TMPRSS13 TMSB4X TMTC3 TMUB1 TPD52 TPM1 TRIM47 TRIM8 TSPAN14 TWSG1 UBXN2B USF2 USP53 UST VBP1 VEGFB VGLL4 WDR1 WLS YTHDC1 ZDHHC3 ZNF410 ZNF493 ZNF704

Column: 42003_2022_4093_MOESM3_ESM.csv--Zhang2019_FOXN4_cell
Caption: efforts, we performed DE analysis on the eight public scRNA-seq datasets presented in Table **1**  Supplementary Data 1
Genes (79): ACTL6A ACTN1 ADAM15 ALDOA AMD1 ARL4C BAMBI BMAL2 BTG3 CARHSP1 CASP3 CCNO CDC20B CDK1 CDK2AP2 CDKN2A CDT1 CENPM CHCHD2 CHORDC1 DBF4 DGCR6 DHFR DPY19L1 E2F7 E2F8 EIF2S2 ENO1 FOXJ1 FOXN4 GADD45B GGH GSKIP HELLS HYLS1 IFT70A INSIG1 ISYNA1 LAYN LCK LRRC26 LYZ MATCAP2 MAZ MCIDAS MYCL NEK2 NETO2 NOP16 OAT PAQR4 PCSK6 PIGW PLK4 POGLUT3 POLR2L PPM1G PRPS2 PSIP1 PSMC3 PTGES3 PTMA RANBP1 RB1 RCC2 RTTN SKIC8 SLFN11 SNRPG STIL TACC1 TAF11 TCF19 TM7SF3 TMEM106C TYMS UBE2T USP13 YWHAH

Column: 42003_2022_4093_MOESM3_ESM.csv--Zhang2019_SLC16A7_cell
Caption: efforts, we performed DE analysis on the eight public scRNA-seq datasets presented in Table **1**  Supplementary Data 1
Genes (976): AAK1 AARD AASDH ABCA13 ABCA5 ABCA9 ABCC6 ABCC9 ABCF3 ABHD15 ABI2 ABL2 ACBD7 ACER3 ACIN1 ACKR4 ACSL6 ACSS3 ADAM17 ADAMTS2 ADAR ADAT1 ADCY1 ADGB ADPRS AGAP6 AGBL2 AGER AGMAT AIPL1 AIRE AK3 AKAP8 AKAP9 AKR1D1 ALG1 ALKBH4 ALPK1 ALS2 ANAPC4 ANGPT2 ANKIB1 ANKK1 ANKLE1 ANKRD11 ANKRD16 ANKRD18A ANKRD36 ANKRD36B ANKRD40CL ANKRD45 ANKRD62 ANKS6 AOPEP AP1S3 AP4S1 AP5B1 APOL6 ARAP1 ARFIP2 ARGFX ARGLU1 ARHGAP32 ARHGAP8 ARHGEF4 ARID4B ARL11 ARL16 ARL17A ARMC9 ARPC4-TTLL3 ASB11 ATAD3C ATCAY ATG14 ATG16L2 ATM ATP8B4 ATR ATRN B3GNT6 BCL2L15 BEST4 BHMT2 BIN3 BIRC6 BIVM BLZF1 BMPR2 BRIP1 BTAF1 BTBD7 BTBD9 BTD BTN3A2 C14orf132 C15orf40 C17orf75 C1QTNF2 C21orf58 C2orf15 C3orf62 C5AR1 C8orf44-SGK3 CABP4 CACNG8 CAMK1D CAPRIN2 CAPS2 CARF CASD1 CCAR1 CCBE1 CCDC125 CCDC142 CCDC30 CCDC40 CCDC66 CCDC88C CCL5 CCNL1 CCNL2 CCR6 CD82 CD84 CD96 CDC14B CDH23 CDHR3 CDK5RAP1 CDK5RAP3 CEACAM5 CENATAC CEP104 CEP162 CEP164 CEP19 CEP290 CEP43 CEP85L CERS5 CFAP410 CFAP96 CFD CFLAR CHDH CHRNB1 CHST12 CHST5 CHURC1 CLASRP CLDN16 CLDN19 CLHC1 CLK1 CLK4 CLMN CLMP CLN8 CMBL CNTN3 CNTRL CNTROB COA7 COA8 COL21A1 COL7A1 COMMD2 COX18 COX19 CPM CPT2 CREBZF CROCC CRPPA CRX CSAD CSRP3 CSTF3 CTH CTNS CUL9 CWC25 CXCR2 CYB561 CYB5D2 CYB5R5 CYP20A1 CYP4F12 DBT DCAF10 DCAF16 DCP1A DCTN5 DCUN1D2 DDX17 DDX3Y DDX5 DDX51 DDX55 DENND5B DESI1 DFFA DGKE DIAPH2 DIP2A DIP2C DIPK2B DIS3L DLEC1 DMAC2L DMBX1 DMC1 DMTF1 DNAAF1 DNAAF10 DNAAF2 DNAH1 DNAH11 DNAH12 DNAH2 DNAH3 DNAH5 DNAH7 DNAJC22 DNASE1 DNASE2 DNMBP DOC2A DOP1A DPH7 DPP9 DSC1 DSEL DSTYK DUXA DYNC1LI2 DYNC2H1 DYNLT5 DZANK1 DZIP1L ECHDC2 EFCAB11 EFCAB5 EFHC1 EHBP1L1 ELMOD1 ELMOD3 EMCN ENGASE ENO2 ENTPD4 EPCIP EPS8L2 ERAP2 ERC1 ERCC6L2 ERVV-1 EVI5L EXD3 EXO5 EXOC1 EXOC3L2 EXOG F5 FAAH2 FADS6 FAHD1 FAM111A FAM111B FAM133B FAM161A FAM184B FAM217B FAM219B FAM221A FAM227A FAM76A FANCD2 FANK1 FBLIM1 FBXL13 FBXL18 FBXL20 FBXO48 FBXO6 FCAR FGFR2 FHIP1B FILIP1 FKBP14 FLVCR1 FMN1 FNBP1 FNBP4 FRAS1 FSD2 FUT2 FUT6 FXN GABRB3 GALM GALNT6 GAMT GARIN1A GAS7 GBP4 GCAT GDAP1L1 GDPD1 GEMIN8 GFOD2 GGA1 GGPS1 GJD4 GK5 GLB1L GMEB1 GNB4 GNB5 GNE GOLGA2 GOLGA6L10 GOLGA6L4 GOLGA6L9 GOLGA8A GON4L GOPC GP2 GPATCH2 GPR155 GPR82 GRAMD1B GREB1 GRTP1 GSDMB GSG1 GSTM3 GTF2F1 GTF2H2 GTF2H3 GTF2H5 GTPBP10 GUCA1B HAUS3 HCAR1 HEATR3 HECTD4 HIP1 HLTF HSCB HSH2D HSPA4L HYCC2 IBA57 ICA1L IDO1 IFI44L IFT38 IFT80 IGF2BP2 IGSF9 IKBIP IKBKB IKZF2 IKZF3 IKZF4 IL10 IL10RB IL17RA IL17RE IL23R IL27RA IL6R INTU IP6K1 ISG20L2 ITGAL ITIH5 ITSN1 JAM2 JMJD6 JMJD7 KANK4 KANSL1L KAT2A KATNAL1 KBTBD6 KCMF1 KCNA7 KCNH6 KCNJ14 KCNJ3 KCNJ5 KCP KDM3A KDSR KIAA0319 KIAA0408 KIAA0753 KIAA1614 KIF1B KLHL22 KLHL27 KNG1 KPNA6 KRABD2 KREMEN1 L1TD1 L2HGDH LACTB LAIR1 LAMA5 LARS1 LAX1 LDB3 LENG8 LEP LEPR LIAS LILRA5 LILRB1 LILRB3 LIMD1 LIMS3 LIN52 LMOD3 LONP2 LPIN1 LPP LRAT LRRC2 LRRC27 LRRC36 LRRC57 LRRC58 LRRC8B LYRM7 MAB21L3 MACC1 MAFK MAGEB10 MAGI3 MANEAL MAP3K3 MAP3K6 MAP3K9 MAP4K1 MAPK10 MAPK8IP3 MARVELD3 MAT1A MATCAP1 MAVS MBD4 MBOAT2 MCAM MCHR2 MCPH1 MCTS1 MCU MDGA1 MDH1B MDM4 MEAK7 MED18 MED29 MEFV METTL16 METTL17 METTL21A METTL2A METTL2B METTL6 METTL8 MFAP5 MFHAS1 MFSD11 MFSD8 MGAT4A MICAL3 MID1 MKRN2OS MLLT10 MLPH MMAA MMACHC MOCS3 MOG MOGAT3 MOK MOV10 MPPED2 MR1 MRI1 MS4A2 MSL1 MSRB3 MTA1 MTAP MTCL3 MTG2 MTHFR MTMR9 MTX3 MYEF2 MYLK3 MYO19 MYO1F MYO3B MYO5A MYSM1 MZF1 N4BP2 N4BP2L2 NAA40 NABP2 NAPEPLD NCR3LG1 NEIL1 NEK11 NEK3 NEK8 NFAT5 NFATC2IP NFKBIB NFS1 NIF3L1 NIPAL1 NKD1 NLN NLRP12 NME6 NMNAT1 NMRK1 NOL9 NOM1 NOS1 NOX4 NPHP3 NPIPA2 NPIPA5 NPIPB3 NPIPB5 NPIPB6 NPIPB9 NPTXR NR2C1 NSUN6 NSUN7 NUMBL NXF2 NXF2B NXNL1 NXPE3 NYAP2 OCLN ODAD1 ODF2L OLAH OMA1 OPA3 OPHN1 ORAI2 ORC4 OVGP1 P2RX7 PABPC1L PAFAH1B2 PALM2AKAP2 PANK2 PAXBP1 PBOV1 PBX4 PCDH11X PCDH11Y PCMTD1 PCSK5 PDCD7 PDE2A PDE4C PDE6A PDP2 PDPR PEX26 PGCKA1 PGP PHACTR4 PHIP PHKG1 PHKG2 PHYKPL PIGM PIGO PIGU PIGX PIK3C2A PILRB PIPOX PIWIL2 PKD1 PLA2G6 PLA2G7 PLEKHA5 PLEKHG4B PLEKHG6 PLEKHG7 PLXDC1 PLXNB1 PMS1 PNPLA6 PNPLA7 PNPT1 POFUT2 POLH POLR1G POM121 POU5F1 PPM1B PPOX PPP1R3B PRELID2 PRELP PRKAA1 PRKD2 PRKX PRR11 PRR5-ARHGAP8 PRRT3 PRSS12 PTAR1 PTK6 PTPN14 PTPN2 PURB PXMP4 QPCTL QPRT QRFPR QRSL1 RAB17 RAB27A RAB42 RABGGTA RAD9A RALGDS RASA3 RASEF RASSF8 RAX2 RBBP5 RBM25 RBM34 RBM41 RBM6 RBMS2 RC3H1 RFC2 RIMKLA RINL RNASEH1 RND2 RNF14 RNF149 RNF170 RNF207 RNF41 RNPC3 RP1 RPL7L1 RPUSD2 RRP7A RSAD2 RSKR RSRP1 S1PR3 SACK1E SAMD4B SAMD7 SART1 SBNO1 SCAF11 SCAP SCIMP SCIN SCN11A SCN2B SCNN1D SEC14L4 SEC22C SEMA3E SEMA4F SEMA5A SENP7 SETD1B SETD4 SFSWAP SGK3 SGSM1 SGTB SH3D19 SHCBP1 SHE SHFL SHISA9 SHROOM1 SHROOM4 SIAH3 SIDT1 SIGLEC11 SIGLEC16 SIRPB2 SKIC2 SLAMF6 SLC12A6 SLC14A2 SLC16A7 SLC22A5 SLC22A9 SLC25A15 SLC25A29 SLC25A36 SLC28A2 SLC29A3 SLC2A11 SLC2A3 SLC31A1 SLC35B4 SLC35E1 SLC37A3 SLC45A2 SLC4A1 SLC4A8 SLC50A1 SLC66A1 SLC67A2 SLC6A20 SLC6A4 SLC7A14 SLC7A6 SLFN13 SMG1 SMYD4 SNAP29 SNAPC1 SNAPC4 SNX29 SPAG17 SPATS2 SPEF2 SPG7 SPN SPRYD7 SPTAN1 SRCAP SRCIN1 SREK1 SREK1IP1 SRFBP1 SRGAP3 SRSF11 SSH1 SSTR2 ST6GAL2 STAT2 STK33 STK36 STOML1 STX16 STXBP4 SUGP2 SUV39H2 SVOPL SYNE1 SYNGAP1 SYNPO2L SYNRG TADA2B TAF1 TAF1A TAF8 TAP2 TARBP1 TARS2 TASL TASOR2 TBC1D3 TBC1D32 TBC1D8 TCEANC2 TCF7 TDP1 TDRD3 TECPR1 TFDP2 THEM4 TIA1 TIGD1 TIRAP TLCD2 TLK2 TLR10 TLR7 TMC5 TMEM120B TMEM156 TMEM168 TMEM17 TMEM212 TMEM236 TMEM67 TMIGD2 TMPRSS11B TMPRSS7 TNFRSF10B TNFRSF25 TNFRSF9 TNFSF15 TNIP3 TNRC6A TNRC6B TONSL TOP3A TRAF3IP2 TRAF6 TRIM3 TRIM41 TRIM52 TRIM58 TRIM65 TRIM72 TRIP11 TRIP13 TRMU TRPM7 TSHZ2 TSNARE1 TSPYL4 TSR1 TSTD3P TTC12 TTC14 TTC23 TTLL3 TTPAL TUBD1 TUBGCP4 TYW5 UBE2G2 UBIAD1 UBN2 UBOX5 UGGT1 UGT2B15 UNKL USP2 USP28 USP34 USP40 USP43 USP49 USP54 UTP23 UTRN UVSSA VNN1 VPS11 VPS13A VPS13B VPS33A VPS39 VPS53 VSIG1 VSTM4 VWA3A VWDE WDPCP WDR17 WDR27 WDR45 WDR73 WDR93 WSB1 WWOX XAF1 XIAP XPA XPC XRCC2 XRN1 YARS2 YEATS2 ZBBX ZBP1 ZBTB8A ZC3H12D ZC3H3 ZC3H6 ZCWPW1 ZDHHC15 ZDHHC21 ZFP14 ZFYVE16 ZFYVE27 ZKSCAN1 ZMAT3 ZMYM5 ZNF106 ZNF114 ZNF124 ZNF135 ZNF154 ZNF169 ZNF23 ZNF234 ZNF250 ZNF251 ZNF264 ZNF273 ZNF277 ZNF3 ZNF302 ZNF316 ZNF320 ZNF33B ZNF34 ZNF343 ZNF365 ZNF37A ZNF398 ZNF417 ZNF426 ZNF429 ZNF440 ZNF445 ZNF454 ZNF461 ZNF483 ZNF514 ZNF519 ZNF526 ZNF549 ZNF551 ZNF554 ZNF555 ZNF556 ZNF561 ZNF563 ZNF587 ZNF606 ZNF621 ZNF625 ZNF655 ZNF665 ZNF669 ZNF692 ZNF696 ZNF713 ZNF714 ZNF716 ZNF728 ZNF737 ZNF749 ZNF761 ZNF763 ZNF766 ZNF773 ZNF785 ZNF791 ZNF793 ZNF816-ZNF321P ZNF83 ZNF841 ZNF862 ZNF865 ZNF875

Column: 42003_2022_4093_MOESM3_ESM.csv--Zhang2019_Ciliated_epithelial_cell
Caption: efforts, we performed DE analysis on the eight public scRNA-seq datasets presented in Table **1**  Supplementary Data 1
Genes (424): AARS2 ABCA13 ABCB10 ADAP1 ADGB ADGRE5 AGBL2 AGBL5 AK8 AK9 AKAP14 ALDH16A1 ALDH1A1 ALDH3B1 ALMS1 ANKMY1 ANKRD18A ANKRD54 ANKRD66 ANKUB1 AP3M2 APBB2 APCDD1 APH1B ARHGAP18 ARHGAP39 ARHGEF11 ARHGEF38 ARL13B ARMC2 ARMC3 ASIC1 ASTN2 ATAT1 ATP2C2 ATP6V0A4 ATP6V1C2 ATXN2 B9D1 BAIAP3 BASP1 BBS1 BBS5 BCAS3 BPIFB1 BTC C11orf16 C12orf76 C16orf46 C1orf87 C20orf96 C2CD2L C2orf81 C5AR1 C6orf118 C7orf57 C8orf34 CACNG6 CAPS2 CAPSL CCDC13 CCDC148 CCDC157 CCDC170 CCDC181 CCDC24 CCDC33 CCDC39 CCDC60 CCDC74A CCDC74B CCDC78 CCDC81 CCDC88C CCN2 CD164L2 CD38 CDHR3 CDHR4 CDS1 CEBPA CEP162 CEP43 CEP97 CES1 CES4A CFAP126 CFAP144 CFAP20DC CFAP210 CFAP221 CFAP276 CFAP43 CFAP44 CFAP46 CFAP47 CFAP52 CFAP53 CFAP54 CFAP57 CFAP61 CFAP69 CFAP90 CFAP91 CFAP92 CFAP95 CFAP96 CFP CHST11 CHST9 CIBAR2 CIMAP1B CIMIP1 CIMIP2C CLDN16 CLXN COL4A5 CP CPEB1 CROCC CSMD1 CSPP1 CST6 CXXC4 DALRD3 DCDC1 DCDC2 DCP1B DGCR6 DHRS9 DLEC1 DMPK DNAAF1 DNAAF19 DNAH1 DNAH10 DNAH11 DNAH12 DNAH5 DNAH6 DNAH7 DNAH9 DNAI1 DNAI2 DNAI3 DNAI4 DNAI7 DNAL1 DPCD DPY19L1 DPY19L2 DRC1 DRC10 DRC11 DRC2 DRC4 DTHD1 DTNA DYDC2 DYNC2H1 DYNLT5 DZIP1L DZIP3 ECRG4 ECT2L EFCAB10 EFHB EFHC1 EFHC2 ENDOG ENPP4 ENPP5 ERBB4 ERICH2 FABP6 FAM174A FAM227A FAM81B FBXO15 FBXO31 FBXO36 FGF14 FHAD1 FRMPD2 GALC GALNS GAS2L2 GCA GJA4 GLB1L GPRASP3 HHLA2 HOATZ HYDIN IFT46 IFT56 IFT57 IFT70A IFT80 IFT81 IFT88 IKZF4 IL20RA IL5RA INPP5B IQCH IQUB ITGAL ITGBL1 KATNB1 KCNB1 KCNE1 KCNMB2 KCNRG KIAA2012 KIF17 KIF19 KIF27 KIF3A KIF6 KIF9 KLHDC9 KLHL32 KNDC1 KSR1 LDLRAD1 LGR4 LKAAEAR1 LMLN LRIG1 LRRC10B LRRC23 LRRC27 LRRC46 LRRC61 LRRC71 LRRC74B LRRIQ1 LRWD1 LTBP1 LZTFL1 MACF1 MAP9 MAPK15 MAPRE3 MAT1A MB MDH1B MLF1 MLLT1 MLPH MOB1B MORN2 MORN3 MPDZ MRLN MS4A8 NBEA NEK10 NEK5 NELL2 NHLRC4 NOVA1 NPHP1 NPIPA1 NRP2 NWD1 NXF3 ODAD1 ODAD4 OSGEP OTUD1 OXTR P4HTM PACRG PECR PFN2 PHTF1 PIH1D2 PLAAT2 PLCB2 PLCG2 PLEKHS1 PNO1 POLQ PPP1R36 PPP1R42 PRICKLE2 PRR29 PRUNE2 PSENEN PTPRT PTRH1 PZP QTRT1 RABL2A RABL2B RAET1E RARB RASA3 RBM38 RGS22 RHPN1 RIBC1 RIBC2 RIIAD1 RITA1 RNASE4 RNLS ROPN1L RPGRIP1L RRAD RSPH1 RSPH4A RSPH9 RUVBL1 SAMD15 SAXO2 SAXO6 SCGB2A1 SDF2L1 SGMS2 SHANK2 SIAH3 SLC12A7 SLC13A3 SLC22A16 SLC25A29 SLC27A2 SLC41A1 SLC44A4 SLC67A1 SLC6A9 SLC7A2 SLC9A4 SMPD2 SMPD3 SNTN SNX13 SNX29 SNX7 SPA17 SPAG1 SPAG17 SPAG6 SPAG8 SPATA17 SPATA18 SPATA4 SPATA6L SPATS1 SPEF1 SPEF2 SPMIP6 SSBP4 SSUH2 ST6GALNAC2 STK33 STMND1 STOML3 STX2 STX7 SVOPL SYBU SYNE1 SYT10 SYTL3 TBC1D31 TCTN1 TEKT2 TEKT3 TEKT4 TFF3 TGM3 TIMM10B TMC5 TMEM151B TMEM190 TMEM231 TMEM232 TMEM234 TMEM45B TMEM67 TNFRSF19 TP73 TRIM37 TRMT1 TRPC1 TSNAXIP1 TSPAN15 TSPAN19 TTC16 TTC21A TTC23L TTLL6 TTLL7 TTLL9 TUBA4B TXNDC11 UBE3D UBXN10 UBXN11 USP2 USP24 USP51 VWA3A VWA3B WARS1 WDR19 WDR38 WDR54 WDR5B WDR90 WFDC3 WNT16 ZBBX ZBED4 ZMYND10 ZMYND12 ZNF273 ZNF322 ZNF440 ZNF674 ZNF688

Column: 42003_2022_4093_MOESM3_ESM.csv--Zhang2019_Secretory_progenitor_cell
Caption: efforts, we performed DE analysis on the eight public scRNA-seq datasets presented in Table **1**  Supplementary Data 1
Genes (16): APOE ARHGAP4 C1orf174 FAN1 ITGAX L3MBTL2 MBTPS1 MECOM NRIP2 PJA1 PLXND1 SFXN1 STAB1 SYNE1 TYMP YARS1

Column: 42003_2022_4093_MOESM3_ESM.csv--Zhang2019_FGFR1LowNME5-_epithelial_cell
Caption: efforts, we performed DE analysis on the eight public scRNA-seq datasets presented in Table **1**  Supplementary Data 1
Genes (49): ACSF3 ARRDC2 CCDC15 CD52 CD69 CDIP1 CLCA2 CLOCK CRTC1 CYTIP DCAKD DIAPH3 DIPK1B DNAJC4 FABP3 GAS2L1 GAS7 GPC1 HYCC1 IL10RA IRGQ ISYNA1 L3MBTL3 LAPTM5 LPXN LTV1 MBNL3 MCUR1 NDRG4 NUP160 NUP35 PEX11A PHTF2 PIP4K2A PPP1R9B PWWP2A RBSN RNF166 RPL39L SH3KBP1 SLC2A3 SLC33A2 SPATC1L TCF7 TET1 TMEM183A TRAF1 ZNF142 ZNF462

Column: 42003_2022_4093_MOESM3_ESM.csv--Zhang2019_FGFR1HighNME5-_epithelial_cell
Caption: efforts, we performed DE analysis on the eight public scRNA-seq datasets presented in Table **1**  Supplementary Data 1
Genes (191): AARS1 ABHD8 ABI3BP ACKR1 ACOT9 ACP3 ADAM22 ADAM33 ADAMTS1 ADAMTS2 ADAMTSL1 ADGRB2 ADGRD1 ADGRL3 AFAP1L2 AOX1 ARHGAP10 ARHGAP30 ASB2 ASPA ATP9B ATXN1L BMP1 C17orf100 CA2 CADM4 CDC23 CDK5RAP1 CERS3 CHRDL1 CILP CISD3 CMTM3 COL16A1 COL17A1 COL5A3 COLEC12 CPZ CRKL CRMP1 CSAD CTSK CYP1B1 DAGLA DCHS1 DDX31 DENND10 DLC1 DLK1 DOCK11 EGR2 ELOVL6 ERMARD FBN1 FBXO4 FBXO44 FECH FGFR1 FKBP10 FKBP7 FLRT2 FNDC5 FOXF1 FRRS1 FSIP2 FURIN GABBR1 GALT GARNL3 GAS1 GFRA1 GHR GLT8D2 GPR37 GRK5 HAUS2 HHAT HIC1 HMCN2 HSPA1L IFFO1 IKBIP ISLR JAM2 JAM3 KCTD15 KDELR3 KLHL21 KLHL31 LAMA2 LCAT LETMD1 LPAR4 LUM MED20 MED29 METTL17 METTL25 MFAP4 MFAP5 MMP2 MN1 NCBP1 NOD1 NOM1 NOMO1 NRP1 OGFOD3 P3H3 PAMR1 PBK PCDH18 PCDH9 PCOLCE PCSK6 PDGFRB PDGFRL PI15 PI16 PIANP PIGK PKDCC PLEKHG5 PLXNC1 POLL POSTN PRKG2 PTBP2 RARRES2 RIC1 ROBO3 RWDD2A SACK1C SCARA5 SDHAF4 SEH1L SH3PXD2B SH3TC2 SHQ1 SLC16A2 SLC35A1 SLC37A4 SLC45A1 SLIT3 SNX10 SNX21 SOCS2 STARD9 STAT5B SVEP1 SYT1 TADA2B TARS3 TBC1D8B TENM4 TGFBR3 THBS2 TMEM132A TMEM144 TMSB15B TNFAIP6 TPGS1 TRERF1 TRIM6 TRIM65 TRIO TROAP TSPAN4 TTK U2AF2 USP49 VCAM1 VSTM4 WARS2 XPNPEP2 ZBTB17 ZDHHC8 ZFHX4 ZKSCAN3 ZNF354A ZNF436 ZNF512 ZNF546 ZNF587 ZNF628 ZNF700 ZNF761 ZNF773 ZNF799 ZSCAN22 ZZEF1

Column: 42003_2022_4093_MOESM3_ESM.csv--Zhang2019_Multipotent_progenitor_cell
Caption: efforts, we performed DE analysis on the eight public scRNA-seq datasets presented in Table **1**  Supplementary Data 1
Genes (47): ANKRD37 C2CD2 CASP3 CDC45 CENPQ DDX31 DNAL4 DTX3L ECE1 FAM229A GJC2 GPT2 H2AX INTS15 KIAA1586 KLHL11 LGSN LRRC57 MAML2 MTA1 MTOR NUDT8 PITPNM2 PLD1 PLK4 POMT2 PPIH PROM1 PTP4A3 PWWP2B RPE SCARF2 SGK1 SLC25A38 SLX4IP SNX7 SUPT7L TBC1D15 TCIM TRAF4 UBE2D1 UBE2S ZFAND1 ZFP41 ZNF143 ZNF354C ZNF571

Column: 42003_2022_4093_MOESM3_ESM.csv--Zhang2019_Parietal_progenitor_cell
Caption: efforts, we performed DE analysis on the eight public scRNA-seq datasets presented in Table **1**  Supplementary Data 1
Genes (7): ANXA1 CFH FGD5 FKBP14 H6PD HBB KERA

Column: 42003_2022_4093_MOESM3_ESM.csv--Zhang2019_Pit_progenitor_cell
Caption: efforts, we performed DE analysis on the eight public scRNA-seq datasets presented in Table **1**  Supplementary Data 1
Genes (54): ACTC1 ADRA1D AK4 ALDH1B1 BARX1 BCL11A BCL2 BMPER CAPS CFAP221 CFL2 CNN1 CORO1C DHX35 DIXDC1 FBXO32 GBP2 HACD1 HSPB8 IL17B KCNMB1 LAMA5 LDB3 LIMS2 LRP5 LRRFIP2 MICALL1 MVB12B NFIX NPB NRXN3 OLR1 P2RX4 PIPOX PPP1R14A RASSF3 RPRD1B RSPO3 SBSPON SETD1B SGCA SLC24A3 SLC2A4 SMG8 SRF TAFA4 TIMM17A TMEM47 TMEM51 TNFAIP8 VSNL1 WFDC1 WIF1 YBEY

Column: 42003_2022_4093_MOESM3_ESM.csv--Zhang2019_Pit_cell
Caption: efforts, we performed DE analysis on the eight public scRNA-seq datasets presented in Table **1**  Supplementary Data 1
Genes (13): ADAMTS6 BLOC1S3 DCUN1D3 FAHD2B GALNT7 GREM2 MBD1 NTN1 RBL1 RSPO2 SALL4 TMEM135 ZNF747

Column: 42003_2022_4093_MOESM3_ESM.csv--Zhang2019_Tuft_progenitor_cell
Caption: efforts, we performed DE analysis on the eight public scRNA-seq datasets presented in Table **1**  Supplementary Data 1
Genes (10): ARG2 CCL2 GSS H1-0 HOXA5 IER3 NECAP1 TPM2 TUBA8 ZNF609

Column: 42003_2022_4093_MOESM3_ESM.csv--Zhang2019_PROCR_progenitor_cell
Caption: efforts, we performed DE analysis on the eight public scRNA-seq datasets presented in Table **1**  Supplementary Data 1
Genes (21): CD248 CDH9 CUEDC2 FLRT2 GPC3 GPX7 IGFBP5 IL11RA ITM2A LRRC17 MEOX2 MFAP4 MGP PCOLCE PI15 PLAC9 PRAF2 RAB23 RAMP2 RCN3 SFRP2

Column: 42003_2022_4093_MOESM3_ESM.csv--Zhang2019_Enterocyte_progenitor_cell
Caption: efforts, we performed DE analysis on the eight public scRNA-seq datasets presented in Table **1**  Supplementary Data 1
Genes (137): AADAC ABCC2 ABRACL ACP5 ADH1C AFP AGT ALDOB ALPI ANXA4 AOC1 APOA1 APOA4 APOB APOC3 AQP1 ASAH1 ATP1B3 ATP2A1 BOP1 C11orf86 C17orf78 C8G CA3 CAMKV CCL25 CD24 CDK5 CFB CFI CHCHD10 CHST13 CNKSR1 COMMD1 CTSA CYP2J2 DAB1 DDC DMBT1 DNAJC14 DOK7 DPEP1 DPP4 DRG2 DUS3L EMB ENPP4 ENPP7 ETNK2 FABP2 FAH FAM110C FBP1 FBXO2 FCSK G0S2 GCHFR GCNT1 GJB1 GLRX GOLT1A GSTA1 GSTA2 HDDC3 HHLA2 IFI30 IL22RA1 IL32 KEL KIF26B MAMDC4 MEP1A MFSD2A MGST1 MS4A8 MST1 MUC13 MYO1A NAGS NPL NR0B2 NR5A2 OCIAD2 OSGIN1 PCYOX1L PEX14 PIGH PLAGL2 PLEK2 PNCK PNP POF1B PON2 PRR15 PRR15L PRSS3 RAB25 RARRES1 RBP2 RBP4 RGN RNASE6 RNF128 RNF186 S100A9 S100G SEC11C SERPINA4 SLC2A1 SLC34A3 SLC35A4 SLC35H1 SLC46A3 SLC51B SLC5A9 SLC6A19 SLC7A7 SMIM1 SMIM24 STARD5 SULT1B1 TATDN1 TGM2 TM4SF20 TMEM144 TMEM86B TMT1B TREH TSPAN13 TSPAN8 TTR UGT3A1 VPS26B VTN XPNPEP2 ZDHHC12 ZNF586

Column: 42003_2022_4093_MOESM3_ESM.csv--Zhang2019_Goblet_cell
Caption: efforts, we performed DE analysis on the eight public scRNA-seq datasets presented in Table **1**  Supplementary Data 1
Genes (40): ANO7 ATP2C2 B3GNT6 BCAS1 CAPN8 CEACAM5 CEACAM6 CHGA CLDN8 DHRS9 ENTPD8 ERN2 FAM110C FER1L6 GALNT3 GPA33 HLA-F IFI27 LGALS9C MAP7 MLPH MUC4 MUC5B OSBPL7 PLCD1 PLEKHA6 PTPRN2 RASEF SBNO1 SCNN1A SLC17A5 SLC37A1 SORL1 SPDEF SYT7 SYTL2 TSPAN1 UGT2B7 ZG16 ZMYND8

Column: 42003_2022_4093_MOESM3_ESM.csv--Zhang2019_LGR5_stem_cell
Caption: efforts, we performed DE analysis on the eight public scRNA-seq datasets presented in Table **1**  Supplementary Data 1
Genes (56): ACAD10 ACVR1C ADH1C ARSL ATP10B C16orf89 C6orf136 CDCA7 CFTR CHMP4C CHP2 CLDN15 CLDN2 CPA6 DAPK2 DDC EFNA3 EVPL F2RL1 GDF15 GJB1 GJB2 GOLT1A GPX2 HNF1A HSD17B2 ITPKC LEFTY1 LGR5 LIPG LY6G6D MGST1 MYOM3 NHERF4 NOX1 OLFM4 PCSK9 PKP2 PLAGL2 PLEKHH1 PPP1R1B PTGDR RGMB RNF157 RNF186 SCAND3 SFN SLC27A2 SLC38A4 SLPI SOX9 SULT1B1 TAF4B TMEM171 TSPAN8 ZNF296

Column: 42003_2022_4093_MOESM3_ESM.csv--Zhang2019_DCLK1_progenitor_cell
Caption: efforts, we performed DE analysis on the eight public scRNA-seq datasets presented in Table **1**  Supplementary Data 1
Genes (98): ADAMTS1 ADAMTS2 ADAMTS4 ASPN AZIN2 BASP1 BOC C1QTNF3 C1QTNF6 C1R C1S C3 C7 CCDC80 CCL2 CERCAM CLDN11 CLEC11A COL14A1 COL16A1 COL1A1 COL1A2 COL3A1 COL5A1 COL5A2 COL6A6 COL8A1 COLEC12 CPXM1 CPZ CSF1 CTHRC1 CYBRD1 DCN DPT FBLN1 FNDC1 FZD1 GBP1 GFRA2 GPC6 GSTM5 HAPLN3 HTRA1 HYCC1 ICAM1 IFI6 IFIT2 IFIT3 ISLR LAMA2 LOX LPAR1 LRRC17 LUM MAPK10 MATN2 MGP MMP2 MRC2 MX1 MYC NGFR NNMT OGN OLFML1 PAMR1 PCOLCE PDGFRL PDPN PHC1 PIEZO2 PLAGL1 PRICKLE1 QSER1 RCN3 RERG SCN7A SCUBE2 SERPINF1 SERPING1 SFRP1 SFRP2 SPARC SPON1 SPON2 SPTLC3 SRPX SVEP1 THBS2 TMEM59L TNFAIP6 TPST1 TTYH2 VASN VCAM1 VCAN ZNF469

Column: 42003_2022_4093_MOESM3_ESM.csv--Zhang2019_MKI67_progenitor_cell
Caption: efforts, we performed DE analysis on the eight public scRNA-seq datasets presented in Table **1**  Supplementary Data 1
Genes (110): ACVRL1 ADGRF5 ANLN APLNR APOLD1 ARAP3 ARHGAP29 ARHGEF6 ASPM AURKB BGN BIRC5 CALCRL CASP10 CCNA2 CCNB1 CCNB2 CD248 CD34 CD93 CDC20 CDH5 CDK1 CDKN3 CENPF CENPW CLDN5 CLEC14A CLEC3B CYYR1 DIPK2B DLGAP5 EBF1 ECSCR EGFL7 EMCN ENG ERG ESAM F2R FABP4 FLT1 FOXC1 FZD4 GIMAP4 GIMAP6 GIMAP7 GNG11 H4C3 HEG1 HIP1 HMCN1 HSPA12B HYAL2 INPP5D IQGAP3 JAG2 JAM2 KDR KIF20B KNSTRN LDB2 LMCD1 LRRC32 LRRC8C MKI67 MMRN1 MMRN2 MXD3 MYCT1 NCAPD3 NDC80 NOS3 NRN1 NRP1 NUF2 NUSAP1 PALMD PECAM1 PHF19 PLVAP PODXL PRC1 PTPRB PTTG1 RAMP2 RAMP3 RGCC RHOH ROBO4 RRM2 SEC14L1 SERPINE2 SHE SLCO2A1 SOX18 TACC3 TAL1 TFPI TIE1 TK1 TM4SF1 TOP2A TPX2 TRAIP TROAP TSPAN7 UBE2C UBE2T VWF

Column: 42003_2022_4093_MOESM3_ESM.csv--Zhang2019_PROM1Low_progenitor_cell
Caption: efforts, we performed DE analysis on the eight public scRNA-seq datasets presented in Table **1**  Supplementary Data 1
Genes (6): ALCAM GJC1 MEIS3 PTGES3L RAB9B SGCA

Column: 42003_2022_4093_MOESM3_ESM.csv--Zhang2019_Goblet_progenitor_cell
Caption: efforts, we performed DE analysis on the eight public scRNA-seq datasets presented in Table **1**  Supplementary Data 1
Genes (18): ARL14 ATP6V1H CHKB CHST5 ELAPOR1 FOXA3 GALNT5 GPRIN2 HDIP1 ICA1 NFX1 PURA REG4 SLC39A7 SPINK4 TSPAN15 WFDC2 ZG16B

Column: 42003_2022_4093_MOESM3_ESM.csv--Zhang2019_Enterocyte
Caption: efforts, we performed DE analysis on the eight public scRNA-seq datasets presented in Table **1**  Supplementary Data 1
Genes (56): ANPEP AOC1 AQP8 CA7 CDHR5 CEACAM7 CLDN23 CNKSR1 CYP2W1 CYP3A5 DGAT1 DPEP1 EFNA2 EPCIP EPS8L3 GPANK1 GSTA1 GUCA2A GUCA2B HTATIP2 IGF2BP2 KCNJ5 LAD1 LPAR5 LRRC57 LYPD8 MALL MAMDC4 MCF2L2 MLXIPL MOGAT2 MSLN MUC20 MYO1A NBEAL1 NOXA1 NR1H4 NR1I2 PARP12 PLS1 PRAP1 PRSS3 RARRES1 RNPC3 SI SLC13A1 SLC15A1 SLC35D2 SLC41A2 SLC6A19 SMIM24 SPIB STEAP1 TMEM45B TONSL ZNF264

Column: 42003_2022_4093_MOESM3_ESM.csv--Zhang2019_Paneth_cell
Caption: efforts, we performed DE analysis on the eight public scRNA-seq datasets presented in Table **1**  Supplementary Data 1
Genes (310): ABCA1 ABCG1 ABI3 ACP5 ACTRT3 ADAP2 ADCY7 ADCY9 ADGRG5 AIF1 AOAH APOBEC3A ARHGDIB ARL4C ARRB2 ATF5 ATP11A ATP1B3 ATP6V1B2 BCL2A1 BIRC3 BTK C1QA C1QB C1QC C2 C5AR1 CASP1 CCDC134 CCL3 CCL4 CCR1 CD14 CD163 CD163L1 CD180 CD209 CD300A CD300E CD33 CD37 CD4 CD40 CD48 CD53 CD68 CD74 CD83 CD84 CD86 CEBPB CFP CHI3L1 CIMAP1B CLEC10A CLEC2B CLEC4G CLEC7A CMKLR1 CNEP1R1 CORO7 COTL1 CPVL CR1 CREG1 CSF1R CSF2RB CSF3R CTSC CTSL CTSZ CXCL10 CXCL16 CXCL2 CXCL3 CXCL8 CXCL9 CXCR4 CYBB CYRIA CYTH4 DAB2 DNAJA4 DNASE1L3 DOCK2 DOK2 DUSP2 DUSP6 EBI3 EDEM1 EIF4A3 EOLA1 EVI2B EYA2 F13A1 FAM110A FAM168A FCER1G FCGR1A FCGR2A FCGR3A FERMT3 FES FGD2 FGL2 FLI1 FMNL1 FPR1 GATM GBP5 GFRA2 GLA GM2A GMFG GNL3 GNPDA1 GPR132 GPR137B GPR34 GPR65 GPSM3 HAVCR2 HCAR2 HCAR3 HCK HCLS1 HCST HLA-DMA HLA-DMB HLA-DPA1 HLA-DPB1 HLA-DQA1 HLA-DQB1 HLA-DRA HLA-DRB1 HMOX1 HPGDS HSPA6 ICAM1 ICAM4 IFI30 IFNGR1 IGSF6 IKZF1 IL10 IL1A IL1B IL1R2 IL1RN IL23A IL4I1 INHBA INPP5D IPMK IRF8 IRS2 ITGAM ITGAX ITGB2 JMY KIAA0930 KLHDC7B KYNU LAPTM5 LAT2 LCP1 LCP2 LGMN LILRB1 LILRB2 LILRB4 LILRB5 LIPA LMO2 LPAR6 LPCAT1 LSP1 LST1 LY86 LYN LYPD3 LYVE1 LYZ MAF MAFB MANBA MCOLN1 MERTK METAP1D METRNL MFSD1 MMP9 MPEG1 MRC1 MS4A4A MS4A6A MS4A7 MTHFD2 NAIP NAMPT NCF1 NCF2 NCF4 NCKAP1L NDST2 NFAM1 NFKBIE NINJ1 NINJ2 NLRP3 NPL NR4A2 NR4A3 NSMAF NUFIP1 OGFRL1 OSM PACC1 PDE4B PELI1 PFKFB3 PGD PIK3AP1 PLA2G7 PLAU PLAUR PLCB2 PLCG2 PLEK PLIN2 PLXNC1 PPIF PRKCB PRMT9 PTAFR PTGS2 PTPRC PTPRE RAC2 RAP2B RASGEF1B RASSF5 RGS19 RHBDF2 RIC1 RILPL2 RIPK2 RNASE6 RNF144B RSAD2 RUNX3 SAMSN1 SECTM1 SFMBT2 SGK1 SGPP1 SH2B3 SIGLEC1 SIGLEC11 SLA SLAMF7 SLAMF8 SLC15A3 SLC1A4 SLC23A2 SLC25A37 SLC35F6 SLC37A2 SLC7A5 SLC8B1 SLC9A9 SLCO2B1 SLFN11 SNN SNX10 SNX20 SOD2 SPI1 SPIC SPPL2A SRGN ST3GAL5 STAB1 STK26 STX11 TBXAS1 TFEC THBD TLR2 TLR4 TNF TNFAIP2 TNFAIP3 TNFRSF1B TNFSF13B TPP1 TRAF1 TSPAN33 TYROBP UAP1L1 UCP2 UVRAG VAV1 VPS9D1 WAS WDFY2 WDFY4 WIPF1 ZNF267 ZNF331

Column: 42003_2022_4093_MOESM3_ESM.csv--Zhang2019_Mitotic_fetal_germ_cell
Caption: efforts, we performed DE analysis on the eight public scRNA-seq datasets presented in Table **1**  Supplementary Data 1
Genes (650): ABCA1 ABCF3 ABHD14B ABRACL ACADS ACE ACP5 ACSL4 ACTB ACTG2 ACTN1 ACTR1A ADD2 ADIPOR1 AEN AK4 AKAP1 AKAP12 AKR1A1 ALDH4A1 ALDH7A1 ALDOA ALDOC ALKBH4 ALPL ANKRD2 ANP32A ANP32E ANXA3 ANXA6 AP1G2 AP2M1 APBB2 APEX1 APOC1 APOE APRT AQP3 ARHGAP1 ARHGAP28 ARID5B ARPC1B ARRB1 ASH2L ASRGL1 ASS1 ATG2A ATIC ATP2A3 ATP6V0A4 ATP6V1B1 BAX BCL7A BFAR BIN1 BLCAP BNIP3 BPHL BTF3 BTF3L4 BYSL C14orf119 C17orf58 C1GALT1C1 C1QBP C5orf15 CA2 CALD1 CAMKV CAPG CAPN13 CAPN5 CARHSP1 CBX2 CCDC85B CCPG1 CD47 CD63 CD81 CD9 CDC14B CDC42EP4 CDCA4 CDCA7 CDH3 CDK4 CDO1 CENPA CERS5 CFLAR CHM CHMP1B CHMP4A CHP1 CHST2 CKS1B CLDN6 CLDN7 CLEC4D CLIC1 CLN3 CNN2 CNNM3 COA4 COA7 COL1A2 COL4A1 COL4A2 COMMD10 CORO1B COX8A CRIP1 CRIP2 CRTAP CSTB CTH CTPS1 CTSA CTSC CXXC5 CYCS CYP2S1 DAPK1 DCAF4 DCXR DDIT4 DDIT4L DDX47 DFFA DHTKD1 DHX33 DLG3 DMD DOCK11 DOCK6 DPAGT1 DPPA4 DPPA5 DPYSL2 DSP ECE1 EEF1A1 EEF1G EEF2 EFEMP1 EIF1AX EIF2S3 EIF3F EIF3I EIF3K EIF3L EIF3M EIF4B EIF6 ELF3 ELK3 ELOVL3 ELOVL6 EMG1 ENC1 ENO1 ENO2 EPB41L2 EPHB4 ERBB3 ESAM ETFB ETV1 ETV4 ETV5 EXOSC5 EXOSC6 F11R F2R F2RL1 FABP3 FAM124B FAM162B FBL FBLIM1 FBLN1 FBLN5 FES FGD4 FHL2 FKBP11 FLNA FLNB FNDC5 FOXN3 FRAT2 FRMD6 FSTL1 FXYD6 GABARAPL1 GCNT1 GDPD2 GIP GLDC GLIPR2 GLUD1 GMPPA GMPPB GMPR GNL3 GPATCH2 GPHA2 GPRC5B GPRC5C GPX2 GRAMD1A GRB7 GRWD1 GSN GSTM4 GSTP1 GTF2IRD2 GUCA1A HDDC3 HILPDA HK1 HLA-E HMGN1 HNRNPA1 HNRNPF HUS1 IFI16 IFITM1 IFITM3 IGFBP6 IL12B IL4R IL6R IMP3 IMP4 INA ITM2C JADE2 JUP KANK4 KHDC3L KIAA1191 KIT KLF4 KLHL18 KLRG2 L1TD1 LAPTM4A LAPTM4B LASP1 LCP1 LDHA LDHB LDLRAP1 LDOC1 LGALS1 LIN28A LITAF LMO4 LPAR2 LPCAT1 LPCAT4 LPIN1 LY6E MACROH2A2 MAGED1 MAP3K7 MAP4K1 MARCKSL1 MAVS MBP MCL1 MCTS1 MDH1 METTL9 MGAT5 MGST3 MKRN1 MLEC MMP2 MRPL11 MRPL15 MRPL17 MRPL34 MRPL49 MRPL57 MRPL9 MRPS18B MRPS2 MRPS7 MRS2 MSC MTFP1 MTHFD1 MYADM MYBL2 MYCL MYCN MYL6 MYL9 MYO10 MYO1C NAGA NANOG NANOS3 NBAS NCBP2AS2 NDUFA9 NDUFAB1 NDUFS5 NEU1 NFE2L3 NFKBIB NHP2 NIP7 NKAIN4 NLE1 NMRAL1 NOL6 NOP10 NOP16 NOS3 NPM1 NR2C2AP NRK NSMAF NT5C3B NTNG1 NUDT11 NUSAP1 NVL OCLN OGT OLFML3 ORAI1 OSBPL3 PABIR3 PAICS PCBD2 PCED1B PCMTD2 PCSK1N PCYOX1 PDCD6 PDLIM1 PDLIM5 PDPN PFKL PFN1 PGAM1 PGD PGM1 PGM2 PHB1 PHB2 PHGDH PHLDA3 PIM2 PIM3 PIN4 PKD1L2 PKM PLAU PLBD1 PLD3 PLGRKT PLLP PLOD1 PLTP PMAIP1 PMM2 PNP PNPT1 PODXL POLR1C POLR2D POLR3K POP5 POP7 POU5F1 POU5F1B PPM1H PPM1N PPP1CA PPP1R14C PPP1R15A PPP1R3B PRDM1 PRDM14 PRDX3 PRELP PRODH PROM1 PSAP PSMB6 PSME2 PSORS1C2 PTBP1 PTBP3 PTDSS1 PTK7 PTN PTPN11 PTPN2 PXDN PYCARD PYGB PYY QPRT RAB11FIP4 RAB15 RAB29 RAD21 RASD1 RASSF2 RBM3 RBM47 RCBTB1 RCC2 RGS10 RHOC RMND1 RND2 RNF125 RNF181 RNF44 RNPEP RPL10A RPL11 RPL12 RPL13 RPL13A RPL14 RPL15 RPL17 RPL18 RPL18A RPL22 RPL23 RPL23A RPL24 RPL26 RPL27 RPL27A RPL28 RPL3 RPL31 RPL32 RPL34 RPL35 RPL35A RPL36A RPL37 RPL38 RPL39 RPL4 RPL41 RPL7 RPL7A RPL7L1 RPL8 RPL9 RPLP0 RPP25 RPRM RPS10 RPS13 RPS14 RPS15A RPS16 RPS18 RPS2 RPS24 RPS25 RPS29 RPS3 RPS3A RPS4X RPS6 RPS7 RPSA RPUSD3 RRP9 RSAD1 RSU1 RTN2 S100A13 SALL4 SARS2 SASH1 SAT1 SCP2 SCPEP1 SDC2 SDCBP SERINC5 SERPING1 SERPINH1 SF3B3 SFRP2 SHISA5 SHPK SLC25A11 SLC25A16 SLC29A1 SLC2A1 SLC35A2 SLC35A5 SLC37A3 SLC38A7 SLC39A11 SLC3A2 SLC43A1 SLC44A2 SLC47A1 SLC4A11 SLC66A3 SLC6A6 SLC7A3 SLC7A8 SMAGP SMCO4 SMIM10L1 SNAP23 SNAPC3 SNRPE SNX10 SNX24 SNX8 SOAT2 SORBS3 SOX13 SOX15 SOX17 SOX4 SPTSSA SRGAP1 ST6GAL1 ST6GALNAC1 ST6GALNAC3 STAT3 STK10 STOM STON2 STRA6 SUCLA2 SUCLG2 SUMF1 SURF6 SUSD2 SUSD3 SYTL4 TACC2 TAGLN3 TCL1A TCL1B TEAD2 TEAD4 TEC TET1 TFAP2C TFCP2L1 THOC6 THY1 TIMM8A TJP3 TKT TMC7 TMED9 TMEM11 TMEM123 TMEM160 TMEM170A TMEM177 TMEM205 TMEM51 TMSB10 TMSB4X TOMM5 TOMM7 TOR3A TP53 TPM1 TPM2 TPM3 TPM4 TPP1 TRAF4 TRAM2 TRANK1 TRAPPC4 TRAPPC5 TRIAP1 TRIM2 TRIM71 TRIML2 TRIP10 TSPAN18 TTC27 TUBA1A TUBA1C TUBB TUBB3 TUBB4A TUBB6 TUFT1 TXN TXNDC12 TYW1 UGCG UNC119 UNC45A UPP1 UQCRH UROD USP28 UTF1 UTRN VAMP8 VARS1 VAT1 VCL VENTX VIM VRTN VSIG10 WDR1 WDR46 WDR54 WNT2B YPEL2 YWHAB ZAN ZC3HAV1 ZDHHC12 ZFP42 ZMIZ1 ZNF138 ZNF208 ZNF286A ZNF296 ZNF428 ZNF486 ZNF585A ZNF589 ZNF682 ZNF729 ZNF766 ZNF791 ZYX
